Gene lists read by software from the paper's tables and supplementary files (Rummagene). Names were converted to human gene symbols, whatever the organism studied; row order is not kept.

Genes (9): SCGB1C1, SCGB1D1, SCGB2A2, SCGB2A1, SCGB3A2, SCGB3A1, SCGB1A1, SCGB1D4, SCGB1D2
Column: 1479-7364-5-6-691.nxml--Gene_symbol
Caption: human SCGBs were described and divided into five groups, based on proposed evolutionary relationships [**1**]  Comparison of human secretoglobin genes (SCGBs) with only those mouse Scgbs that share orthologySCGB1A1SCGB1B1P*SCGB1B2P*SCGB1B3*SCGB1C1SCGB1D1SCGB1D5P*SCGB1D2SCGB1D4SCGB2A1SCGB2A2SCGB2B1P*SCGB2B2*SCGB2B3P*SCGB3A1SCGB3A2

Paper: PMC3251818
